Paper: PMC8059806 (part 47 of 52)
Gene lists read by software from the paper's tables and supplementary files (Rummagene). Names were converted to human gene symbols, whatever the organism studied; row order is not kept.

Column: pone.0249406.s001.xlsx-2899-Unnamed_1
Genes (1407): ABAT, ABCA3, ABCB8, ABCD1, ABCF2, ABCG1, ABCG4, ABHD12, ABHD8, ABR, ABTB1, ACAP1, ACER1, ACO1, ACO2, ACP2, ACSL5, ACSS1, ACTN1, ACTR3B, ADAT1, ADD2, ADGRB1, ADGRD1, ADORA1, ADPRHL1, ADRM1, AFMID, AGK, AGPAT1, AGRN, AGXT, AHCYL2, AIP, AK1, AK5, AKAP10, AKAP3, AKAP4, AKAP6, AKR1B1, AKT1S1, ALDH18A1, ALDH1L1, ALDH3A1, ALDH4A1, ALDH5A1, ALG12, ALKBH2, ALKBH4, ALPL, ANGEL1, ANGPTL2, ANGPTL4, ANKRD10, ANKRD13A, ANKRD39, ANKRD40, ANKRD54, ANKS1A, ANP32A, ANXA11, ANXA2, ANXA5, AP1B1, AP2A2, AP3M2, APBA2, APBB1, APOA4, APOL3, APOLD1, AQP2, AQP4, ARHGAP1, ARHGAP24, ARHGDIA, ARHGEF10L, ARHGEF16, ARHGEF4, ARHGEF7, ARL2, ARMC7, ARPC1A, ARPC5L, ARPP21, ARSB, ARVCF, ASAP1, ASCL2, ASH1L, ASIC1, ATE1, ATF7, ATG13, ATG14, ATG4B, ATG9A, ATN1, ATOH8, ATP13A1, ATP13A2, ATP1A2, ATP1B2, ATP2A3, ATP6V0A1, ATP6V0C, ATP6V0E2, ATP6V1B1, ATP6V1B2, ATP6V1E1, ATP8B2, ATP8B3, ATXN7L1, ATXN7L3, AURKA, AXIN1, AXIN2, B3GAT1, B3GAT3, B4GALNT1, B4GALNT4, B4GALT2, B4GALT5, BABAM2, BAIAP2, BAIAP2L2, BAZ1B, BCAM, BCAS4, BCAT2, BCL2L1, BCL2L2, BCO1, BET1L, BGN, BOK, BORCS8, BPNT2, BRD3, BRF1, BRPF1, BTBD19, BTD, C1QTNF1, C1QTNF6, C1orf35, C2, CA5B, CABIN1, CABYR, CACNG1, CACYBP, CALCOCO1, CAMK2G, CAMK2N2, CAMKV, CAMSAP1, CAPN2, CARMIL3, CARNS1, CARS1, CASKIN2, CASR, CAVIN1, CAVIN3, CBR4, CBX6, CCDC102A, CCDC106, CCDC116, CCDC183, CCDC32, CCDC69, CCDC97, CCDC9B, CCL17, CCL24, CCL3, CCND3, CCR7, CD14, CD151, CD47, CD72, CD79A, CD82, CD83, CD99L2, CDC25B, CDC42BPB, CDC42EP1, CDCA7L, CDH15, CDK18, CDK2AP1, CDO1, CDYL, CEACAM19, CELF2, CELF3, CELSR2, CEP104, CEP112, CES4A, CFAP100, CFAP276, CFAP74, CHAC1, CHCHD6, CHD4, CHEK1, CHERP, CHMP6, CHMP7, CHPF, CHST13, CIAPIN1, CIITA, CIPC, CIRBP, CIT, CITED4, CIZ1, CKM, CLDN12, CLDN15, CLDN19, CLDN3, CLDN5, CLEC11A, CLEC1B, CLIC3, CMPK2, CMTM4, CMTM7, CNDP2, CNFN, CNGB1, CNKSR1, CNKSR3, CNNM2, CNNM4, CNOT12, CNOT3, CNTNAP1, COIL, COL6A1, COL6A3, COL7A1, COL8A1, COLGALT1, COLQ, COPS7A, COPS8, CORO1B, CORO6, COTL1, COX6B2, COXFA4L2, CPLANE2, CPLX2, CPNE9, CRABP2, CREB3L2, CREB3L3, CREBZF, CRKL, CRYBB1, CRYBB3, CSDC2, CSF1R, CSGALNACT1, CSK, CSMD1, CSNK1D, CSNK1G2, CSRP1, CTCFL, CTDSP1, CTDSPL, CTNNBIP1, CTNND1, CTNS, CTSB, CTSD, CTSW, CTTN, CTU1, CUEDC1, CUEDC2, CUX2, CX3CR1, CYB561, CYB5R3, CYREN, CYSTM1, CYTH3, D2HGDH, DAGLB, DAPK3, DBNDD1, DCAF15, DCAF7, DDA1, DDX19A, DDX19B, DDX24, DDX31, DDX39B, DDX41, DDX6, DECR2, DELE1, DEPDC5, DERL2, DERL3, DES, DET1, DEXI, DGKD, DHCR7, DHRS12, DHX32, DHX35, DHX8, DIS3L2, DKK3, DLG5, DLGAP3, DLX1, DLX3, DNAJA1, DNAJB1, DNAJB13, DNAJC27, DNAJC30, DNAJC5, DNALI1, DNASE1L2, DNM2, DOK2, DOLPP1, DPF1, DPH3, DPP9, DPYSL5, DRC4, DRD2, DRG2, DRGX, DTNA, DTX1, DUSP3, DUSP7, DVL3, DYM, DYNLL2, ECEL1, EDEM2, EDF1, EEF1A2, EEF2, EEFSEC, EFHD1, EFHD2, EFNA2, EFNB2, EGLN2, EGLN3, EGR4, EHBP1L1, EHD2, EHMT1, EIF2AK1, EIF3B, EIF4EBP2, EIF5, ELMO2, ELMO3, ELOF1, EMC10, EMG1, EMID1, EMILIN2, EMX1, ENTPD2, EPHB2, EPHX1, EPM2A, EPN1, EPN3, ERAL1, ERGIC1, ERI3, ESPN, ESRRA, ESRRB, ESS2, ETS2, EVA1B, EVC, EXOC3, EXOC3L4, EXTL1, EYA2, F8, FAAH, FADS2, FADS6, FAF2, FAM131A, FAM168B, FAM234A, FAM78A, FASN, FBH1, FBLN2, FBRS, FBXL14, FBXL16, FBXO10, FBXO36, FCN2, FECH, FEM1A, FEN1, FGD2, FGFR2, FGFR3, FGR, FHIP1A, FIZ1, FKBP4, FLNB, FMNL3, FNDC5, FOSB, FOSL2, FOXC2, FOXJ1, FOXJ2, FOXN3, FOXO4, FOXRED1, FRMD4B, FRMD6, FSCN1, FSTL3, FXYD6, FYN, FZD7, GAD1, GAL3ST1, GALE, GALNT15, GALNT16, GALNT17, GALNT18, GALNT2, GALNT9, GARRE1, GAS6, GAS7, GATA2, GATA4, GATD1, GATD3, GBGT1, GDAP1L1, GDPD5, GET3, GFRA2, GGA1, GGT5, GGT6, GHDC, GIGYF2, GIPC1, GLCE, GNAI2, GNAL, GNB1, GNG3, GNG7, GOLGA7B, GON4L, GPAM, GPATCH3, GPC1, GPR17, GPR37L1, GPRC5C, GPS1, GPT2, GPX2, GRAMD1A, GRAP, GRB7, GRID1, GRIN1, GRINA, GRK1, GRK2, GRSF1, GSDMC, GSS, GSTM1, GTF2H5, GTF3C1, GTF3C5, GTPBP1, GUCY2F, GYS1, H1-3, H1-4, H2AJ, H2AX, H2BC21, HAMP, HAND1, HAPLN2, HAPLN3, HCLS1, HDAC7, HDGFL1, HEPACAM, HES6, HEXA, HEYL, HIF3A, HIGD2A, HIPK4, HIRA, HK1, HLX, HMGA1, HMOX2, HNF1B, HOMER3, HOXA3, HOXB9, HPCAL1, HPD, HR, HSPA12B, HSPA4, HSPB1, HSPB6, HSPB8, HSPBP1, HSPG2, HTRA3, HTT, ICAM5, IFFO1, IFI27, IFI6, IFITM5, IFT140, IGBP1, IGF2, IKBKB, IL1RN, IL20RB, IL22RA1, IL4R, IL6R, ILDR2, IMP3, ING4, INPP5K, INPPL1, INTS3, IRAK1, ISL2, ISY1, ITFG2, ITGA3, ITGB4, ITM2C, ITPKC, ITPR3, IZUMO4, JAG1, JCAD, JOSD1, JOSD2, JUNB, JUP, KAT2A, KAT5, KATNIP, KCNAB3, KCNC4, KCNJ10, KCNJ12, KCNN4, KCTD10, KCTD13, KCTD15, KCTD17, KCTD5, KDM2A, KDM6B, KHK, KIAA0930, KIF17, KIF3C, KLC2, KLF15, KLF6, KLF8, KLHL18, KLHL25, KLK5, KRT14, KRT32, KRT71, KRT80, KRT81, L1CAM, LARS2, LASP1, LAT, LAT2, LBH, LBX1, LCK, LDLR, LEMD2, LENG8, LFNG, LGI4, LHFPL2, LHPP, LHX2, LHX5, LIMD2, LIMK2, LIMS2, LIX1, LLGL1, LLGL2, LMAN2L, LMBR1, LMO1, LMOD1, LOXL1, LPCAT3, LPCAT4, LPIN3, LPO, LRATD1, LRATD2, LRFN3, LRRC47, LRRC71, LRRFIP2, LSP1, LSS, LTA, LTBP3, LY6H, MAB21L4, MACROH2A1, MAD1L1, MADD, MAF1, MAGED4B, MAGIX, MAL2, MAP1S, MAP2K4, MAP2K5, MAP3K10, MAP3K11, MAP3K4, MAP4, MAP4K2, MAPK1, MAPK12, MAPK14, MAPK3, MAPK8IP1, MAPK8IP3, MAPRE3, MARCHF2, MARCHF8, MARK2, MARVELD1, MBOAT1, MBOAT7, MBP, MCAT, MCC, MCM2, MCRS1, MDGA1, MED15, MED19, MED26, MED9, MEF2D, MEIS3, MEN1, METAP1, MFAP3, MFAP4, MFGE8, MFRP, MGRN1, MICALL1, MID1IP1, MIF, MIGA2, MINDY4, MINK1, MKNK2, MLPH, MLST8, MLX, MMP15, MMP17, MOB2, MOB3A, MOB3B, MOCS3, MOK, MPP1, MPP2, MPRIP, MPZ, MPZL1, MRFAP1, MRGPRF, MRO, MRPL12, MRPL14, MRPL53, MRPS34, MRPS9, MRTO4, MSLN, MSN, MSRB2, MTA1, MTHFR, MTMR1, MTMR3, MTUS2, MUC1, MUL1, MVK, MXD4, MYADM, MYMK, MYO10, MYO19, MYO1C, MYO1D, MYO1F, MYOD1, NAA50, NAA60, NABP2, NACC1, NADSYN1, NAGPA, NAIF1, NANOS3, NAT14, NAT9, NAV1, NCAN, NCDN, NCF1, NCF2, NCKIPSD, NCOR1, NCS1, NDEL1, NDRG1, NDST1, NDUFA3, NDUFA8, NDUFAF6, NDUFS6, NECAB2, NECAB3, NEDD4L, NEK6, NFIC, NFYC, NGFR, NGRN, NHERF2, NHERF4, NISCH, NKAPL, NKIRAS1, NKX2-5, NLGN2, NLRP5, NME3, NMNAT2, NMT2, NOC2L, NOL4L, NONO, NOSIP, NPEPL1, NPTX1, NPTX2, NR1H2, NRBP1, NRM, NRSN2, NRTN, NRXN2, NSG2, NT5DC2, NT5M, NTNG2, NUDT16L1, NUMA1, NUP210, OGFOD1, ORMDL3, OSBP2, OSR1, OTUB1, OTULIN, OVOL1, P2RX3, P3H3, PACSIN1, PACSIN2, PADI1, PAEP, PAMR1, PANX2, PAPOLG, PAQR8, PARP10, PC, PCDHA13, PCDHGC3, PCGF5, PCIF1, PCSK1N, PCYT1B, PDAP1, PDE1B, PDE6G, PDK2, PDLIM4, PDXP, PEX6, PFKFB3, PFKL, PGGHG, PGPEP1, PGS1, PHC2, PHF12, PHF13, PHF19, PHKG2, PHLDA1, PHLDB1, PHOSPHO1, PHRF1, PHYHIP, PI4K2A, PIGQ, PIGR, PIGT, PIK3IP1, PIK3R2, PIK3R6, PIP5K1A, PIP5K1C, PITPNB, PITX3, PKDCC, PKIG, PKLR, PKN3, PLA2G2F, PLA2G4D, PLBD2, PLCB3, PLCG2, PLD4, PLEKHA1, PLEKHF2, PLEKHH1, PLEKHO2, PLPP7, PLPPR2, PLXNB2, PLXND1, PMF1, PMM1, PMM2, PMP22, PNCK, PNKD, PNMT, PNPLA1, PNPLA2, POFUT2, POFUT3, POLR1A, POLR2J, POLR2L, PORCN, POU2AF1, POU6F2, PPFIA4, PPIB, PPIL2, PPP1R12C, PPP1R18, PPP1R37, PPP1R7, PPP1R8, PPP2R1A, PPP2R5C, PPP5C, PPP6R1, PPP6R3, PPT2, PRELP, PRKAB1, PRKAR1B, PRKCA, PRKCD, PRKCG, PRMT2, PRMT2IP, PRRC2B, PRRT1, PSAPL1, PSMD5, PTBP1, PTCH2, PTDSS1, PTK2, PTK7, PTMA, PTOV1, PTP4A3, PTPA, PTPN5, PTPN7, PTPRF, PTPRN, PTTG1IP, PUM1, PXDC1, QSOX1, R3HDM4, RAB11B, RAB11FIP3, RAB15, RAB22A, RAB29, RAB35, RAB36, RAB3A, RAB40B, RAB5C, RAB7A, RAB7B, RAB8A, RABEP2, RABGAP1, RABL2B, RAD23A, RAD9A, RAD9B, RADIL, RAI1, RALB, RALBP1, RANBP10, RANBP3, RANGAP1, RAP2A, RAP2B, RAPGEF2, RAPSN, RARG, RASL10A, RASSF5, RAVER1, RBM28, RBMS2, RBP1, RBP4, RBP5, RBPMS2, RBX1, RCBTB1, RCC1L, RCVRN, RECQL5, REEP2, REEP6, RELT, REM2, RETREG2, REXO1, RFK, RFX1, RGP1, RHEB, RHOB, RHOD, RIOK3, RIPK4, RMND1, RNASEH1, RNF114, RNF122, RNF126, RNF166, RNF207, RNF220, RNF44, RPA1, RPL22L1, RPRD1B, RPRML, RPS6KA2, RPS6KA4, RPUSD1, RRM2, RRP36, RTL8C, RUVBL2, RXRA, S100A16, SAG, SAP30BP, SARS2, SART1, SBF1, SBNO2, SCAMP4, SCAMP5, SCN1B, SCN2B, SCN4B, SCO1, SCRN1, SCUBE1, SDC1, SDF4, SDHAF2, SDR9C7, SEC14L1, SEC61A2, SELENON, SEMA4F, SEMA6A, SEPTIN1, SEPTIN12, SEPTIN3, SEPTIN6, SERINC2, SERPINA12, SERPINB2, SEZ6, SFN, SFRP2, SFXN1, SFXN2, SGSM1, SGSM2, SH2B2, SH3BP4, SH3GLB2, SHF, SHKBP1, SHMT2, SIK2, SIPA1L1, SIRPA, SIVA1, SIX6, SLA, SLC12A4, SLC12A5, SLC15A4, SLC16A13, SLC16A6, SLC19A1, SLC20A2, SLC22A23, SLC22A3, SLC24A4, SLC25A22, SLC25A25, SLC25A44, SLC27A1, SLC2A6, SLC31A2, SLC35E1, SLC38A12, SLC39A13, SLC39A7, SLC43A2, SLC43A3, SLC44A4, SLC48A1, SLC52A3, SLC6A1, SLC6A13, SLC6A9, SLC9A1, SLC9A2, SLC9A9, SLIT3, SMAP2, SMARCB1, SMG5, SMIM1, SNAI1, SNAPC4, SNCB, SNU13, SNX11, SNX17, SNX19, SOBP, SORBS2, SORL1, SOX10, SP2, SPATA13, SPATA2, SPATA2L, SPECC1L, SPEN, SPG21, SPI1, SPN, SPOCK2, SPRY1, SPSB1, SPSB3, SPTB, SPTBN1, SPTBN5, SQSTM1, SRD5A1, SRF, SRP68, SSR1, SSR3, SSRP1, ST14, ST3GAL1, ST6GAL2, STAC3, STAM, STARD3, STAT3, STIM1, STK11IP, STK16, STK24, STK25, STK38, STK40, STMN3, STPG1, STRADA, STX1A, STXBP1, SUCLG1, SUGP1, SUMO1, SUPT16H, SUPT4H1, SURF2, SUSD4, SV2A, SYNGR2, SYNGR3, SYNRG, SYT5, TACC1, TAF4, TAGLN, TAPBP, TAPBPL, TARS2, TAX1BP3, TBC1D10C, TBC1D14, TBC1D17, TBC1D22A, TBC1D5, TCAF1, TCEANC2, TCF20, TCF7L2, TCN2, TCP11, TCTA, TDG, TEAD3, TEKT5, TEN1, TENT4A, TFAP2A, TFE3, TFF3, TGFBRAP1, TGM2, TH, THRA, THY1, TIMM22, TINAGL1, TIPIN, TLE3, TLK2, TLNRD1, TM4SF5, TM9SF2, TMBIM1, TMC8, TMCC2, TMEM120A, TMEM134, TMEM138, TMEM145, TMEM158, TMEM163, TMEM176A, TMEM184A, TMEM184B, TMEM185A, TMEM222, TMEM229B, TMEM231, TMEM250, TMEM38A, TMEM43, TMEM59L, TMEM63B, TMEM94, TMPRSS2, TMT1B, TMUB1, TNFAIP1, TNFRSF1A, TNK2, TNNI1, TNPO3, TNRC6C, TNS2, TNS4, TOB2, TOLLIP, TOMM34, TOMM40, TOX2, TP53I13, TPI1, TPPP3, TRABD, TRAIP, TRAM2, TRAPPC10, TRAPPC12, TRAPPC9, TRARG1, TRIB1, TRIM29, TRIM54, TRIM9, TRIP6, TRMT2A, TRMT61A, TRPV4, TRRAP, TSC22D1, TSEN34, TSPAN14, TSPAN15, TSPAN33, TSPAN4, TSPAN7, TSPAN9, TSPYL1, TSPYL2, TSSC4, TTC1, TTC3, TTC7B, TTL, TTLL12, TTYH1, TTYH3, TUBB4A, TUBG1, TUBGCP6, TUSC1, TWIST2, TXN2, UAP1L1, UBAC2, UBE2E2, UBE2F, UBE2L3, UBE2O, UBE3C, UBE3D, UBLCP1, UBTD1, UCK1, UCN3, UFD1, UHRF1, UNC13D, UNC5A, UNC93B1, UNK, UPB1, UPK3B, UPP2, UROC1, UROS, USP20, USP30, USP5, VAMP1, VARS2, VAT1, VAV2, VCL, VGLL4, VILL, VIPAS39, VIPR1, VMA22, VMP1, VPS26B, VPS26C, VPS4A, VPS53, VRK3, VSTM2L, VWA1, VWA3B, WASF2, WDFY3, WDR1, WDR45B, WHR1, WLS, WNK1, WNT11, WSB2, WSCD1, WTIP, XPO4, XRCC3, XRCC6, YPEL1, YPEL3, YWHAE, YWHAH, ZAP70, ZAR1, ZC3H12A, ZC3H18, ZCCHC24, ZDHHC1, ZDHHC14, ZFAND2A, ZFAND3, ZFAND4, ZFP3, ZFP36, ZFYVE27, ZMAT4, ZMAT5, ZMIZ2, ZMYND8, ZNF346, ZNF362, ZNF385A, ZNF408, ZNF526, ZNF527, ZNF653, ZNF771, ZNRF1, ZWINT, ZYX

Column: pone.0249406.s001.xlsx-2899-Unnamed_2
Genes (688): AARS1, ABCA3, ABCB8, ABCD1, ABCG4, ABHD17C, ABHD6, ACBD4, ACO2, ACTR3B, ADAMTSL2, ADCY6, ADGRD1, ADGRL3, ADPGK, AGK, AGL, AGPAT1, AGXT, AK5, AKR7A2, AKT1S1, ALDOA, ALOX12, ALPL, AMH, AMN, AMOTL2, AMPD2, ANK3, ANKH, ANKRD22, ANKRD39, ANKRD54, ANXA2, ANXA6, AP2A2, AP3S2, APC, APOBR, ARFGEF1, ARHGAP10, ARHGAP35, ARHGAP36, ARHGEF16, ARHGEF7, ARMC6, ARMC7, ASAP1, ASB16, ASB6, ASCC1, ATF7, ATG14, ATP2C2, ATP6V0E2, ATP6V1E1, ATP6V1G2, ATRIP, AVPR2, BAIAP2, BAZ1B, BCL2L1, BMP1, BOK, BSDC1, BTN3A3, BUD31, C1QTNF3, C7, CABLES1, CABP4, CACNG6, CALML5, CALU, CAMK1G, CAMK2N2, CAMKK1, CAMSAP1, CAMSAP3, CAMTA2, CARD9, CARMIL1, CARNS1, CASP2, CBX6, CCDC106, CCDC136, CCDC69, CCDC85C, CCKBR, CCL16, CCNY, CD14, CD151, CD2, CDC25B, CDH15, CDH20, CDK10, CDK2AP2, CFAP61, CFAP74, CHMP3, CHRAC1, CHRNE, CHST1, CHST15, CIRBP, CLDN5, CLIC3, CLSTN1, CLTB, CMC1, CMIP, CMTM4, CNDP2, CNNM3, CNOT12, CNTNAP1, COL26A1, COL5A1, COLGALT1, COLQ, COMMD9, COPZ1, CORO1B, CORO2A, COTL1, COX6B2, CREB3L2, CRISPLD2, CRKL, CSDC2, CSE1L, CSH2, CSNK1D, CSRP1, CTDSPL2, CTNND1, CTSD, CTSK, CTTN, CXXC5, CYGB, DBH, DBN1, DDX47, DENND10, DENND4B, DGCR6L, DGKD, DHRS1, DIABLO, DLGAP3, DLGAP5, DLX1, DLX3, DLX5, DMTN, DNAJC5G, DNALI1, DNASE1, DNM2, DPM2, DPY19L1, DPYSL4, DRC4, DTNA, DTX2, DUSP18, EEF1A2, EEF1AKMT3, EFHD2, EFNB2, EIF3B, EIPR1, ELK3, ELMO1, EMG1, EPB41, ERGIC1, ERI3, ETF1, ETNK2, ETS2, FA2H, FAM167A, FAM20A, FAM78A, FANCD2, FARS2, FBF1, FBLN5, FBXO39, FDXR, FEM1A, FKBP6, FNTB, FOSB, FOXF1, FRMD4A, FTSJ1, GABRD, GAD1, GALNT12, GALNT16, GALNT9, GAPDHS, GAS7, GATAD2A, GBA2, GGA3, GIT2, GMPR, GNB1, GNG7, GPATCH1, GPBAR1, GPR62, GPRC5C, GRAMD1A, GRAP, GRIN1, GRK1, GRPEL1, GTF3C1, GTPBP2, GTSE1, H1-3, H2AX, HABP2, HAND2, HAPLN3, HDAC1, HES5, HES6, HEYL, HIF1AN, HK1, HMGN2, HOMER1, HOXA3, HOXA4, HOXA9, HP1BP3, HPS1, HSD17B13, HSPB1, HTRA3, HTT, HYAL2, ID3, IER2, IFFO1, IFRD2, IGF2, IGSF23, IL12RB2, IL1RN, ILF3, IMPACT, IMPDH1, IMPDH2, INSIG1, INTS11, IPO9, IQCE, IQGAP1, ISL2, ISOC2, ISY1, ITFG2, ITGA3, ITPKC, IVL, IWS1, IZUMO4, JAM3, JARID2, JCAD, KATNIP, KCNQ4, KCTD15, KCTD20, KCTD5, KCTD7, KHDC4, KIF3C, KLC2, KLF11, KLF12, KRT73, KRT75, KRT82, KYAT1, L1CAM, LAMTOR1, LAT, LBH, LBX1, LDB3, LENG8, LFNG, LGALS3, LHCGR, LHFPL2, LHFPL4, LHX5, LIF, LITAF, LMBR1, LMO1, LNX2, LOXL2, LPAR2, LRRC20, LRSAM1, LSM12, LSM7, LSP1, LYPD1, LYPD6B, LYSMD1, MAB21L4, MACROD1, MAD1L1, MAFF, MAGED4B, MALL, MAP2K4, MAP4, MAPK1, MAPK13, MAPK8IP2, MAPK8IP3, MARCHF8, MARVELD1, MBP, MC1R, MCM3, MCRIP1, MCTP2, MED20, MESD, METTL21A, MFAP2, MGRN1, MICALL1, MID1IP1, MIEF1, MKLN1, MKNK2, MMP7, MOB2, MOCS2, MPDU1, MPP2, MPZ, MPZL1, MRAS, MRGPRF, MRPS2, MSX2, MTCH2, MTFP1, MTMR2, MTMR3, MYMK, MYO1C, NACC1, NAPA, NCBP1, NCOA5, NDE1, NDEL1, NDRG3, NDUFAF6, NECAP2, NEDD4L, NELFCD, NET1, NEUROD6, NGFR, NINJ1, NKX2-1, NKX2-2, NMNAT2, NMRAL1, NOBOX, NOL10, NOL6, NOP10, NPHP4, NRBP2, NRSN1, NXN, OGDH, OSBP2, OSBPL10, OSR2, P2RX3, P4HB, PANX2, PAQR4, PCID2, PCIF1, PCSK6, PDCD11, PDGFRB, PDHA1, PDRG1, PEA15, PEX10, PGAM5, PGS1, PHACTR1, PHF12, PHF19, PHLDB2, PHOSPHO1, PI4KA, PID1, PIGQ, PIGT, PIK3R2, PIK3R6, PIM2, PITRM1, PLAAT1, PLBD2, PLEKHD1, PLIN2, PLPP7, PMEPA1, POLA2, POLDIP3, POLR1A, POMT2, PPIL2, PPIP5K2, PPP1CC, PPP1R35, PPP1R37, PPP2R5C, PPP4C, PPP4R1, PRKACB, PRMT2, PRRC2B, PRRT1, PRSS8, PRUNE1, PSAP, PSMD13, PTAFR, PTER, PTMA, PTMS, PTPN23, PTPN5, PTPRM, PTTG1IP, PUSL1, PXDC1, PYGM, RAB11B, RAB35, RAB8A, RABEP2, RAC2, RAD9B, RALGAPB, RAMP3, RANBP1, RAP1GAP, RAP2B, RAPGEF2, RASSF5, RBMS2, RDH13, RELT, RETREG2, REXO1, REXO4, RFT1, RHEB, RHOB, RHOD, RHOJ, RHOT1, RING1, RIPK3, RNASET2, RNF114, RNF123, RNF185, RNF216, RNF34, RNF4, RNF44, RNPEPL1, RPA1, RPL35, RPS6KA4, RPTOR, RRAGC, RRM2, RRP12, RSAD1, RTF1, S100A16, S100A3, S1PR2, SALL4, SARM1, SBF1, SBNO2, SCAF1, SCAMP5, SCPEP1, SELENOO, SEMA4D, SFRP1, SFRP5, SGSM3, SGTA, SH3BGRL3, SH3BP2, SH3GLB2, SHC1, SIN3B, SIRPA, SIT1, SLC12A4, SLC12A5, SLC12A8, SLC13A3, SLC25A22, SLC25A35, SLC27A1, SLC2A1, SLC2A3, SLC2A6, SLC2A8, SLC38A12, SLC38A3, SLC39A13, SLC46A1, SLC48A1, SLC5A10, SLC6A1, SLC75A1, SLC7A4, SLC7A6, SMAP2, SMARCB1, SMARCC2, SMG7, SMO, SMPD4, SMYD1, SNAP29, SORBS2, SOX10, SOX5, SP2, SPAG11B, SPDEF, SPEF1, SPOCK2, SPON2, SPTBN5, SRL, SRSF2, SRSF4, SSBP3, SSH3, SSRP1, ST8SIA3, STAC, STAC3, STARD7, STAT5B, STIM1, STN1, STPG1, STRBP, STX1A, STX1B, STX6, SUB1, SULT4A1, SUPV3L1, SV2B, SYK, SYS1, TAF4B, TAF8, TAFA5, TAL1, TAPBPL, TBC1D14, TBC1D4, TCEANC2, TCF12, TCF15, TCTN1, TECR, TEX261, TFAP2A, TFE3, TICAM2, TINAGL1, TLE3, TM9SF4, TMCC1, TMEM145, TMEM178A, TMEM184B, TMEM215, TMEM250, TMEM79, TMIGD2, TNFSF8, TOP3A, TPI1, TRAIP, TRAM2, TRIM3, TRIO, TRMT2A, TSN, TTC22, TTC7B, TUBA3E, TUBAL3, TXNRD3, TYRO3, U2AF2, UBAC2, UBE2F, UBE2L3, UCN3, UGT3A1, UNC13D, UNC5C, UPK3B, USF2, USP22, VAC14, VAMP1, VASN, VAT1, VAV3, VIPAS39, VPS26B, VSTM2L, VWA2, WASF2, WDFY3, WDR48, XIRP1, XPO7, XRCC3, YWHAB, ZACN, ZAP70, ZBP1, ZBTB7C, ZCCHC3, ZDHHC22, ZDHHC3, ZDHHC5, ZDHHC6, ZDHHC8, ZFAND2A, ZFP36L1, ZGPAT, ZMYND8, ZNF236, ZNF34, ZNF362, ZNF575, ZNF740, ZSCAN2, ZSWIM7, ZYX

Column: pone.0249406.s001.xlsx-2901-Unnamed_1
Genes (402): ABCB8, ABCG4, ABLIM2, ABR, ACO2, ADCY2, ADGRD1, ADIPOR2, ADORA1, ADRB3, AHCYL2, AKT3, ANGPT2, ANGPTL7, ANOS1, ANXA5, APBA2, APH1A, ARHGAP4, ARPC1B, ARSB, ASAP1, ATE1, ATG13, ATOH1, ATP2A3, ATXN7L3, B4GALT4, BEND5, BRD9, C6orf89, CALHM2, CAMKV, CAMSAP1, CANX, CAPN5, CAPZB, CAVIN1, CAVIN4, CCAR2, CCDC102A, CCDC32, CCDC92, CCL22, CD58, CD8A, CD99, CDC42BPG, CDK16, CDK20, CEMIP2, CEP350, CHD2, CHERP, CHMP7, CHST1, CIAPIN1, CILK1, CLIC3, CLRN3, CMTM4, CNOT7, CNTROB, COG2, COIL, COL17A1, COL6A6, COMMD9, COPS7A, COX10, CPNE3, CREB3L2, CREG1, CRISPLD2, CRY2, CSF1R, CTTN, CYB5R5, CYP19A1, CYTH4, D2HGDH, DAGLB, DBN1, DBX1, DCAF12, DCLRE1A, DCTN1, DDX28, DDX55, DECR2, DHTKD1, DLG5, DLX1, DNASE1L2, DNASE2B, DNM2, DOCK9, DOK5, DPH6, DPYSL5, DRC10, DRC4, DTYMK, DUSP26, DUSP3, DYM, E2F6, EBI3, ECEL1, EDN1, EDRF1, EFHD2, EIF3B, EIF4G1, EIF5, EIF5B, ELL, ELMO2, ELOVL5, ENO1, EPB41L5, EPS15L1, FAM13A, FAM204A, FBH1, FBXL2, FGF11, FGFR4, FIBIN, FILIP1, FITM2, FKBP5, FKRP, FOXN3, FRMD4B, GABARAPL1, GABBR1, GALNT16, GALNT9, GATA2, GATA3, GATD3, GBGT1, GDE1, GET1, GID8, GIT2, GLB1, GLG1, GNAO1, GNG4, GNPTG, GORASP2, GOSR2, GPC1, GRB10, GRPEL1, HABP2, HADHA, HADHB, HAMP, HMGN3, HOXA10, HOXA5, HOXD10, HTR4, IL1A, IL20RB, INA, INTS1, INTS3, ITPR3, JARID2, JDP2, KCNJ15, KCNJ2, KCNMB1, KCTD20, KCTD5, KCTD9, KIT, KLF15, KLHL18, KLHL21, KLK10, L1CAM, LASP1, LIMK2, LIMS2, LIN7A, LLGL1, LMAN2L, LMBR1, LOXL3, LRRC25, LRRC71, LYZL6, MAB21L4, MADD, MAG, MAP2K4, MARVELD1, MBP, MCPH1, MEAK7, MED9, METAP1, MFAP3, MGST2, MIER2, MINDY4, MPZL1, MT4, MYADML2, NCAM1, NDRG1, NDRG4, NDUFB9, NENF, NFIA, NKX2-2, NLE1, NOL4, NUDCD3, NUP188, NUP43, OVOL1, P2RX4, PARD6G, PATL1, PCIF1, PDCD1, PDE1B, PDGFA, PEX7, PFKFB3, PGPEP1, PHACTR4, PHC2, PHLDA2, PID1, PIEZO2, PIPOX, PLA2G15, PLCL2, PLD4, PLEKHO2, PLXNB3, PMM2, POGZ, POU2AF1, PPFIA3, PPP1R37, PPP1R8, PPP2R5D, PPP4R1, PPP6R3, PRDM1, PRDM8, PRR5, PSEN2, PTK7, PTP4A3, PTPRN, PUDP, PYCR1, RAB22A, RAB40B, RAB40C, RAB8A, RAD51AP1, RALBP1, RALGAPB, RBFOX3, RBM19, RETREG2, REXO4, RFX2, RGS1, RGS3, RHBG, RHOT1, RIMS2, RNF166, SALL2, SCAMP5, SCARA5, SCRN1, SDC1, SEMA4D, SERTAD4, SFRP1, SGCA, SGCG, SGO1, SGSH, SH3GL2, SHB, SIDT1, SIRT3, SIX3, SKA3, SKOR2, SLC13A3, SLC1A4, SLC1A5, SLC25A13, SLC25A20, SLC48A1, SLC4A4, SLC6A7, SLC7A8, SLC9A9, SMG5, SMIM1, SMPD3, SNX18, SOHLH1, SPATA2, SPECC1L, SPOCK2, SPRY1, SREBF1, ST3GAL3, ST8SIA4, STARD7, STC1, STIP1, STK10, STK4, STMN3, STRADA, STXBP1, TAF8, TAPBPL, TATDN2, TBC1D20, TBCC, TCAF2, TCEANC2, TECPR2, TFB1M, TFDP1, TGFBR2, TGFBRAP1, THRA, TIE1, TLCD5, TLE3, TMC6, TMCC3, TMEM106C, TMEM131, TMEM161A, TMEM177, TMEM204, TMEM38A, TMEM44, TMEM52, TMEM88, TNFSF8, TNIP1, TOM1L2, TPST1, TRAPPC10, TREM2, TRIB1, TRIB3, TSPAN14, TTC5, TTLL12, TUFT1, TULP3, TXNIP, UBAC2, UBE2A, UBL3, UCK1, UQCC2, UROS, USP19, USP22, USP30, USP40, USP46, VPS13C, VPS4A, VSTM4, VTI1A, VWA1, WDFY4, WDR4, WDR48, WT1, XPO4, XPO7, ZDHHC17, ZFAND2B, ZNF19, ZNF341, ZNF362, ZNF777

Column: pone.0249406.s001.xlsx-2901-Unnamed_2
Genes (259): ABHD8, ADPRS, AKAP10, AKIRIN1, ALDH1A2, ALDH3A2, ANKIB1, ANKRD6, ANXA13, AP3M1, APOA5, APOBEC2, APPL2, AQP4, ARG1, ARPC1A, ARPC3, ASCC2, ATAT1, ATF3, ATP2A3, ATP5F1A, ATP6V0A1, B4GALT7, BATF3, BMS1, BNIP3L, BOD1L1, C19orf44, C1QTNF1, CA8, CCDC117, CCDC88C, CCNL2, CCNT2, CCR7, CD40, CETN3, CIRBP, COPS7B, CORO2A, CREG1, CSF3, CSGALNACT1, CTDNEP1, CUX2, CYB5R3, CYTH4, DBX2, DCPS, DDHD2, DET1, DLX1, DNAJC22, DNAJC27, DNER, DOC2A, DTD1, DTX2, DUSP9, EDRF1, EFTUD2, EIF4B, EIF4E, ELAVL4, ENDOD1, ENSA, ERLIN1, ERLIN2, FAABTP, FAM120B, FAM13A, FASLG, FBXL14, FDFT1, FGGY, FKBP14, FLNB, FMO2, FOXC2, FRY, FTSJ1, FXYD6, FYN, GABBR1, GBGT1, GCNT2, GMFB, GPAM, GPR183, GPR62, GTF2H5, H2AX, HIF1AN, HK1, HMGA1, HOXD9, HPCAL4, IKBKB, IL2RA, INPP1, INPP5K, INSIG1, ISCA1, ITCH, JAG1, JUN, KCTD15, KHNYN, KLHDC8B, LCK, LPXN, LRIG2, LRRFIP1, LSM5, MAGI3, MANBA, MAP3K5, MARK1, MATN2, MC1R, MCAT, METAP1D, MGAT1, MGAT4B, MMP15, MOB3B, MOCS3, MON1B, MRPL4, MRPL50, MTMR3, MYO1B, NAIF1, NDRG3, NDRG4, NGFR, NMT2, NRBP1, NRP1, NSF, NSUN2, OLFML2B, ORMDL1, OTUD4, PANK4, PARD6G, PDE4B, PDGFRA, PDZD2, PFKFB2, PFKFB3, PGAP4, PID1, PIK3CG, PIK3IP1, PLEKHB2, PNPLA2, POLR1D, POLR3A, POP1, PPP2R2A, PREX2, PRND, PRNP, PRPF19, PRSS12, PSMB7, PSMD4, PTGES2, RAB30, RAB33B, RABGEF1, RAF1, RAI14, RASA3, RFT1, RND1, RNF185, RRBP1, SACK1D, SATB1, SCARA5, SDCBP, SEC11A, SELENOT, SEMA4F, SF3A1, SGCA, SGPL1, SLA, SLC25A12, SLC38A12, SLC38A2, SLC43A3, SLC6A9, SLC7A3, SLC9A6, SLC9A9, SNRPF, SNTB1, SPRY2, SS18L1, SSH3, STAC3, STARD3NL, STIP1, SUCLG2, SUSD4, TACC1, TBCEL, TBK1, TCF12, TCL1B, TENT4A, TENT4B, TGFBR2, THG1L, TLCD5, TMEM139, TMEM140, TMEM144, TMEM163, TMEM181, TMOD1, TMOD2, TPRG1L, TPST2, TRAPPC6A, TRIM32, TRPA1, TSPAN17, TXNIP, TXNL4B, TXNRD1, TYK2, UBAC2, UBE2V1, UBE2W, UGT1A1, UGT2A3, UPF3A, UTP11, VPS4A, VTCN1, XKR8, YWHAB, YWHAE, ZCCHC17, ZFAND1, ZFR, ZFX, ZFYVE21, ZHX1, ZMYND12, ZMYND8, ZNF304, ZNF750, ZZEF1

Column: pone.0249406.s001.xlsx-3141-Unnamed_1
Genes (879): ABCA3, ABCB8, ABCC10, ABHD12, ABHD17A, ABHD2, ABR, ACAD9, ACAP1, ACBD4, ACHE, ACO1, ACTR2, ACTR3B, ADAT1, ADGRD1, ADGRL3, ADPRHL1, AGER, AGPAT1, AGRN, AIF1L, AIFM3, AK5, AKAP10, AKAP3, AKAP8, ALDH4A1, ALKBH6, ALPK2, AMIGO1, AMPD2, ANAPC15, ANKMY2, ANKRD52, ANKRD54, ANO10, ANXA11, AOAH, AP1M1, AP3M2, AP3S2, APH1A, APLNR, APMAP, APOA4, AQP3, AREL1, ARF1, ARHGAP1, ARHGAP10, ARHGAP17, ARMC7, ARPP21, ASAH1, ASB15, ASB6, ATG101, ATG13, ATG14, ATG9A, ATOH8, ATP11A, ATP13A1, ATP13A2, ATP1A2, ATP6V0A1, ATP9B, ATXN7L3, AXIN2, BAD, BAIAP2, BATF, BAZ1B, BAZ2A, BCAM, BCL2L1, BCL2L14, BCL2L2, BET1L, BLCAP, BNIP3, BRF1, BRI3BP, BRMS1, BRPF1, BRWD1, BTBD19, BTBD6, C1QTNF1, C1R, C1orf122, CACNG6, CAD, CAMK1G, CAMK2G, CAMKK1, CAMKK2, CAMSAP1, CAPZB, CBX6, CCDC106, CCDC116, CCDC124, CCDC137, CCDC183, CCDC69, CCDC85C, CCDC97, CCDC9B, CCHCR1, CCM2, CD14, CD151, CD38, CD40, CD72, CD96, CDC25B, CDH11, CDH15, CDK18, CDK20, CDK3, CDKAL1, CDKN2B, CEACAM19, CELF3, CFAP74, CHERP, CHID1, CHPF, CHST10, CIRBP, CIT, CITED4, CKB, CLCN7, CLDN12, CLDN15, CLDN19, CLDN5, CLIC3, CLIP1, CMTM6, CMTR1, CNDP1, CNIH3, CNKSR1, CNOT12, CNOT2, CNP, CNST, COG2, COG4, COL17A1, COLGALT1, COLQ, COMMD9, CORO2A, CORO6, CORO7, COTL1, COX19, COX4I2, CPSF4, CRYBA4, CRYBB1, CSDC2, CSF1R, CSK, CSMD3, CSRP1, CTDSP2, CTNND1, CUEDC2, CUX2, CXCR3, CYB561, CYB5R1, CYP2U1, CYTH3, D2HGDH, DAAM1, DAGLB, DAP, DAPK3, DBNDD1, DCAF12, DCLK1, DCP1A, DCTD, DCTN1, DDX49, DECR2, DEFB4A, DEGS2, DENR, DERL3, DES, DESI1, DGCR6L, DGKD, DHCR24, DHCR7, DHX34, DIP2B, DLG4, DLG5, DLGAP3, DMTN, DMWD, DNAH11, DNAI1, DNAJC5, DOK2, DOK4, DOK6, DOLPP1, DPP6, DPYSL5, DSC1, DSG2, DTX3, DUSP3, DYNLRB1, ECHS1, EDF1, EDN2, EEPD1, EGR4, EHBP1L1, EHD2, EI24, EIF2AK1, EIF3B, EIF4EBP1, EIF4H, EIF5B, ELOA, EMC10, EME1, ENTPD8, ENTR1, EPHX1, EPN1, EPN3, ERI3, ESAM, ESRP2, ESS2, EVA1B, EVC, EVC2, EVI5L, EXOC3, FA2H, FADS2, FADS3, FAM131A, FAM13A, FAM78A, FBH1, FBLN1, FBLN2, FBXL14, FBXL16, FBXL2, FBXL8, FCN2, FEM1A, FGFR1, FGFR2, FGFR3, FIBIN, FKBP14, FLCN, FLRT3, FNBP1, FOSB, FOXC2, FOXJ2, FOXRED1, FOXS1, FSCN1, FSTL3, FXYD6, FZD7, GAD1, GADD45G, GALNT2, GAS7, GATA2, GATB, GATD1, GBA2, GFPT2, GIGYF1, GIGYF2, GINS4, GIPC1, GIT2, GJC2, GLB1L2, GLG1, GNB1, GON4L, GPC1, GPR137, GPR146, GPR37L1, GPX2, GRB7, GRK2, GRK4, GSN, GTF3C2, GTF3C5, GTPBP1, GYS1, GZF1, H1-3, H2BC21, HAAO, HABP2, HAMP, HAUS7, HDAC5, HDAC7, HDGFL1, HEPACAM, HIRA, HMGA1, HMOX2, HOOK2, HOXA3, HPCA, HPD, HSD3B7, HSF4, HSPB6, HSPG2, HTR2A, IER2, IFFO1, IFITM10, IFITM5, IFT22, IGF2, IGFBP3, IL1RN, IL22RA1, ILDR2, ILF3, IMP3, IMP4, IMPDH1, INPP5B, INPP5D, INPPL1, INTS4, IQCE, IRAG1, IRAK1, ISY1, ITIH4, ITPKA, ITPKC, ITPRIP, JAG1, JDP2, JOSD1, JPH1, JUN, JUP, KAT2A, KATNIP, KCNC1, KCNC4, KCNE5, KCNH3, KCNQ4, KCTD10, KDR, KLK5, KLK7, KRT83, L1CAM, LARS2, LBH, LDLR, LEMD2, LENG8, LGALS3, LHFPL2, LHPP, LIMK1, LIMK2, LIMS2, LLGL1, LMNTD2, LPCAT3, LPXN, LRRC20, LRRC71, LRSAM1, LSP1, LY6D, M6PR, MAB21L1, MAD1L1, MAGI3, MAP2K3, MAP2K4, MAP2K5, MAP3K4, MAP4, MAP6D1, MAPK3, MAPK8, MAPK8IP1, MAPK8IP3, MAPT, MARCHF3, MARCHF8, MARK2, MARVELD1, MBOAT7, MCC, MCM3, MCRIP2, MDFI, MED15, MED20, MEF2D, MEN1, MEPCE, METAP1D, MFAP3, MFGE8, MID1IP1, MIER2, MIGA2, MINDY4, MINK1, MLLT3, MLPH, MLST8, MOB3A, MON1B, MPZ, MPZL1, MRC2, MROH6, MRPL14, MRTO4, MSI1, MSRA, MTA1, MTA2, MTG2, MTMR9, MTSS1, MUL1, MVB12A, MVK, MXD1, MXI1, MYADM, MYH14, MYMK, MYO10, MYO1D, MYO1F, MYO7B, MYOD1, NACC1, NAIF1, NAP1L4, NAT9, NBL1, NCDN, NCOR2, NCS1, NDEL1, NDOR1, NDRG1, NDUFS7, NEDD4L, NFATC1, NFIC, NGFR, NHERF2, NHLRC3, NID1, NKAPL, NKX2-2, NMD3, NMNAT2, NMT2, NPLOC4, NPTX1, NPTX2, NRGN, NSFL1C, NT5DC2, NTNG2, NUAK2, NUDCD3, NXF1, OGDH, OGFOD2, OLFML1, ORAI1, OTOP3, OTULIN, OVOL1, PACSIN1, PADI1, PAK6, PANX2, PARD6G, PAXIP1, PC, PCID2, PCSK7, PDAP1, PDE11A, PDE2A, PDLIM4, PDXP, PEG10, PEX19, PEX2, PFKFB3, PFKFB4, PGAP4, PGD, PGS1, PHACTR4, PHC2, PHKG1, PHRF1, PIP5K1C, PITPNB, PITX3, PKD2L1, PKLR, PLA2G2F, PLAAT1, PLCG1, PLEKHA6, PLEKHD1, PLEKHF2, PLEKHO2, PLLP, PLSCR3, PLVAP, PMF1, PMM1, PMM2, PMPCA, PNPLA1, PNPLA2, POGLUT1, POLR2C, POLR2F, POLR3H, POU2AF1, PPCS, PPIL2, PPP1R10, PPP1R16B, PPP1R37, PPP2R1A, PRELP, PRKAB1, PRKAR1A, PRMT2, PRPH2, PRR3, PRRC2B, PRRG2, PSAP, PSAPL1, PSMD11, PSMD4, PTBP1, PTK7, PTP4A3, PTPN5, PTPN7, PTPRE, PTPRN, PTTG1IP, PUM1, PYGO2, RAB11B, RAB17, RAB19, RAB35, RAB40C, RAB4A, RAB8A, RABEP2, RAD23A, RAD51B, RAD9A, RALGDS, RANBP2, RANBP3, RAPGEF2, RARA, RAX2, RBBP9, RBPMS2, RCBTB1, RDM1, RECQL5, REEP6, REXO1, RFTN1, RFX1, RFX2, RHBG, RHEBL1, RHOD, RHOG, RHOJ, RIPK4, RNASEK, RNF114, RNF207, RNF220, RNF44, RNMT, RPA1, RPAP1, RPH3A, RPRD1B, RPRM, RPRML, RPS6KA5, RRBP1, RSPH10B, RTL8C, RTN2, RXRA, S1PR2, SAE1, SAP130, SARM1, SARS2, SATB1, SBF1, SCN4B, SCRN1, SDR42E1, SDS, SDSL, SEMA6A, SEPTIN1, SEPTIN6, SEPTIN8, SERBP1, SETD1A, SEZ6, SEZ6L2, SFN, SFXN2, SGK2, SGPL1, SGSH, SHC1, SIDT2, SIK2, SIPA1L1, SIRPA, SIX6, SLC12A5, SLC12A7, SLC1A4, SLC25A12, SLC25A20, SLC25A22, SLC25A29, SLC25A42, SLC25A51, SLC2A6, SLC35E1, SLC37A1, SLC38A12, SLC38A7, SLC39A14, SLC39A4, SLC46A1, SLC52A3, SLC7A4, SLC9A1, SLC9A9, SLCO2B1, SMO, SND1, SNX17, SNX22, SNX8, SORBS2, SOX10, SP140L, SP2, SPATA2, SPECC1, SPOCK2, SPRY1, SPSB2, SPTB, SPTBN5, SQSTM1, SRD5A1, SRRD, SSH3, SSR1, SSR3, SSRP1, ST3GAL1, ST6GALNAC2, STAMBPL1, STARD13, STARD3, STARD7, STIP1, STK11, STK16, STK25, STPG1, STX1A, STXBP1, STXBP5, SUGP1, SULT4A1, SUPT4H1, SUSD6, SVIL, SYNE1, SYNGR2, SYNGR3, SYNJ1, SYNRG, SYT11, SYT13, SYT5, TADA3, TAPBP, TAPBPL, TARDBP, TAX1BP3, TBC1D10C, TBC1D14, TBC1D21, TBCD, TCAF2, TCF7, TCF7L2, TEAD3, TEKTL1, TEX261, TFAP4, TFDP1, TFDP2, TFE3, TGFBR2, TGFBRAP1, THRA, TIMCC, TIMP4, TK1, TLE5, TMBIM6, TMEM120B, TMEM129, TMEM130, TMEM138, TMEM163, TMEM170A, TMEM176A, TMEM181, TMEM184A, TMEM184B, TMEM185A, TMEM204, TMEM250, TMEM38A, TMEM43, TMEM45B, TMEM63B, TNF, TNFAIP2, TNFRSF1A, TNFRSF4, TNK2, TNNI1, TOB2, TOLLIP, TOMM40, TPRN, TRABD, TRAPPC12, TRARG1, TRIB1, TRIM29, TRIM44, TRIM46, TRMT61A, TRPS1, TRPV6, TRRAP, TSEN2, TSPAN11, TSPAN33, TSPAN9, TTC7B, TTLL3, TTYH1, TTYH2, TUBB4A, TUBGCP6, TULP3, TYRO3, UBAP1, UBE2J2, UBE2L3, UBE2Z, UBR4, UFD1, UROC1, UROS, USF2, USP20, USP22, USP5, VAC14, VAMP1, VAT1, VGLL4, VIPAS39, VMAC, VPS26C, VPS53, VWA1, WARS1, WBP2NL, WDR77, WDR81, WHR1, WNK1, WNT3A, WSCD1, WTIP, WWP2, XPO7, XRCC3, XYLB, YJU2, YPEL1, ZBTB8A, ZC3H12A, ZC3H18, ZDHHC14, ZDHHC5, ZFAND2A, ZFAND3, ZFP3, ZFYVE19, ZNF274, ZNF362, ZNF500, ZNF511, ZSWIM7, ZYX
